Paper: PMC6605768
Source: Rummagene, which extracts columns of genes from supplementary tables. Genes are given as human symbols even where the study used another organism, and not in the table's order.

Column: v1.xml-Table_2-Gene
Genes (19): SORCS1, DAPK1, APOE, ACE, ECE1, ENTPD7, SORL1, IL33, CLU, PRNP, THRA, LDLR, PICALM, NEDD9, GAB2, CALHM1, CHRNB2, CR1, TNK1
